Source: Rummagene, which extracts columns of genes from supplementary tables. Genes are given as human symbols even where the study used another organism, and not in the table's order.

Genes (1050): A2M, ABL1, ABL2, ACAN, ACE2, ACP1, ACP5, ACVR1B, ACVRL1, ACY1, ADAM12, ADAM9, ADAMTS1, ADAMTS13, ADAMTS15, ADAMTS4, ADAMTS5, ADCYAP1, ADGRE2, ADGRG5, ADIPOQ, ADSL, AFM, AGER, AGR2, AGRP, AGT, AHSG, AIF1, AIMP1, AIP, AK1, AKR1A1, AKR7A2, ALB, ALCAM, ALPL, AMH, AMHR2, AMN, ANG, ANGPT1, ANGPT2, ANGPT4, ANGPTL3, ANGPTL4, ANP32B, ANXA1, ANXA2, ANXA6, APCS, APOA1, APOB, APOE, APP, AREG, ARG1, ARID3A, ARPP19, ARSA, ARSB, ARTN, ASAH2, ASGR1, ATP5F1B, AURKA, AURKB, AZU1, B2M, BCAM, BCAN, BCAR3, BCL2, BCL2A1, BCL2L1, BDNF, BGN, BIRC3, BIRC5, BIRC7, BMP1, BMP10, BMP6, BMP7, BMPER, BMPR1A, BMPR2, BMX, BOC, BPI, BRF1, BSG, BST1, BTK, C1QBP, C1R, C1S, C2, C3, C5, C6, C7, C9, CA1, CA10, CA13, CA2, CA3, CA4, CA6, CA7, CA9, CADM1, CADM3, CALR, CAMK1, CAMK1D, CAMK2A, CAMK2B, CAMK2D, CAMKK1, CAPG, CASP10, CASP2, CASP3, CAST, CAT, CBX5, CCDC80, CCL1, CCL11, CCL13, CCL14, CCL15, CCL16, CCL17, CCL18, CCL19, CCL2, CCL20, CCL21, CCL22, CCL23, CCL24, CCL25, CCL27, CCL28, CCL3, CCL3L1, CCL4L1, CCL5, CCL7, CCL8, CCN2, CCN4, CCNB1, CD109, CD163, CD200, CD200R1, CD207, CD209, CD22, CD226, CD27, CD274, CD300C, CD33, CD36, CD4, CD40LG, CD48, CD55, CD5L, CD70, CD80, CD84, CD86, CDC37, CDC42BPB, CDH1, CDH12, CDH15, CDH2, CDH3, CDH5, CDH6, CDKN1B, CDNF, CDON, CFB, CFC1, CFD, CFH, CFHR5, CFI, CFL1, CFP, CHEK1, CHEK2, CHIT1, CHL1, CHRDL1, CHST15, CHST2, CHST6, CKAP2, CKB, CKM, CLEC11A, CLEC1B, CLEC4M, CLEC7A, CLIC1, CLU, CMA1, CMPK1, CNDP1, CNDP2, CNTF, CNTFR, CNTN1, CNTN2, CNTN4, CNTN5, COL18A1, COL23A1, COL8A1, COLEC11, COLEC12, COMMD7, COTL1, CPB2, CPE, CPNE1, CRIPTO, CRISP3, CRK, CRLF2, CRP, CRTAM, CSF1, CSF1R, CSF2, CSF3, CSF3R, CSK, CSNK2A1, CSNK2A2, CST1, CST2, CST3, CST4, CST5, CST6, CST7, CTF1, CTLA4, CTSA, CTSB, CTSC, CTSD, CTSE, CTSG, CTSH, CTSS, CTSV, CTSZ, CX3CL1, CXCL1, CXCL10, CXCL11, CXCL12, CXCL13, CXCL16, CXCL5, CXCL6, CXCL8, CYCS, CYP3A4, DAPK2, DBNL, DCN, DCTN2, DCTPP1, DDC, DDR1, DDR2, DDX19B, DHH, DIABLO, DKK1, DKK3, DKK4, DKKL1, DLL1, DLL4, DMP1, DNAJB1, DNAJC19, DPP7, DPT, DSC3, DSG1, DSG2, DUSP3, DYNLL1, DYNLRB1, DYRK3, ECE1, ECM1, EDA, EDA2R, EDAR, EEF1B2, EFNA4, EFNA5, EFNB3, EGFR, EHMT2, EIF4A3, EIF4EBP2, EIF4G2, EIF5, EIF5A, ELANE, ENG, ENPP7, ENTPD1, ENTPD3, ENTPD5, EPB41, EPHA1, EPHA10, EPHA2, EPHA3, EPHA5, EPHB2, EPHB4, EPHB6, EPO, EPOR, EPS15L1, ERAP1, ERBB2, ERBB3, ERBB4, EREG, ERP29, ESAM, ESD, ESM1, ESR1, ETHE1, F10, F11, F2, F3, F5, F7, F9, FABP3, FABP5, FAM107A, FAM107B, FAP, FASLG, FCAR, FCER2, FCGR1A, FCGR3B, FCN1, FCN2, FCN3, FCRL3, FER, FETUB, FGF1, FGF10, FGF12, FGF16, FGF17, FGF18, FGF19, FGF2, FGF20, FGF23, FGF4, FGF5, FGF6, FGF7, FGF8, FGF9, FGFR1, FGFR2, FGFR3, FGFR4, FGR, FLRT1, FLT3, FLT3LG, FLT4, FN1, FOLH1, FRZB, FST, FSTL3, FUT3, FUT5, FYN, GAPDH, GAS1, GCG, GCKR, GDF11, GDF2, GDF5, GDF9, GDI2, GFAP, GFRA1, GFRA2, GFRA3, GHR, GNLY, GNS, GOT1, GP1BA, GP6, GPC2, GPC3, GPC5, GPI, GPNMB, GPT, GRAP2, GREM1, GRK2, GRN, GSN, GSTA3, GSTP1, GZMA, GZMB, GZMH, H1-2, H2AZ1, HAMP, HAPLN1, HAT1, HAVCR2, HBEGF, HCK, HDAC8, HDGFL2, HGF, HGFAC, HIBADH, HINT1, HIPK3, HJV, HMGB1, HMGCR, HMOX2, HNRNPA2B1, HNRNPAB, HNRNPK, HP, HPGD, HPX, HRG, HS6ST1, HSD17B1, HSD17B10, HSPA1A, HSPA8, HSPD1, HTRA2, IBSP, ICAM1, ICAM2, ICAM3, ICAM5, ICOS, ICOSLG, IDE, IDS, IDUA, IFNA2, IFNG, IFNGR1, IFNL1, IFNL2, IGF1, IGF1R, IGF2R, IGFBP1, IGFBP2, IGFBP3, IGFBP4, IGFBP5, IGFBP6, IGFBP7, IL10, IL10RB, IL11, IL11RA, IL12RB1, IL12RB2, IL13, IL13RA1, IL15RA, IL16, IL17A, IL17B, IL17D, IL17F, IL17RA, IL17RB, IL17RC, IL17RD, IL18BP, IL18R1, IL18RAP, IL19, IL1A, IL1B, IL1R1, IL1RAP, IL1RAPL2, IL2, IL20, IL20RA, IL22, IL22RA1, IL22RA2, IL23R, IL24, IL25, IL27, IL27RA, IL2RA, IL2RG, IL3, IL33R, IL34, IL36R, IL37, IL3RA, IL4, IL4R, IL5, IL5RA, IL6, IL6R, IL6ST, IL7, IL7R, IMPDH1, IMPDH2, ING1, INHBA, INS, INSR, ITIH4, JAG1, JAG2, JAK2, JAM2, JAM3, JAML, KAT6A, KDR, KIF23, KIR2DL4, KIR3DL2, KIR3DS1, KIRREL3, KIT, KLK11, KLK12, KLK13, KLK14, KLK3, KLK4, KLK5, KLK6, KLK7, KLK8, KLKB1, KLRF1, KLRK1, KNG1, KPNA2, KPNB1, KRAS, KREMEN2, KRT18, KYNU, L1CAM, LAG3, LAYN, LBP, LCK, LCMT1, LCN2, LCORL, LDHB, LEP, LEPR, LGALS2, LGALS3, LGALS3BP, LGALS4, LGALS8, LGMN, LIFR, LILRB1, LILRB2, LIN7B, LMNB1, LPO, LRIG3, LRP8, LRPAP1, LRRTM1, LRRTM3, LSAMP, LTA, LTA4H, LTBR, LTF, LY86, LY9, LYN, LYVE1, LYZ, MAP2K1, MAP2K2, MAP2K4, MAP3K7, MAPK1, MAPK11, MAPK12, MAPK13, MAPK14, MAPK3, MAPK8, MAPK9, MAPKAPK2, MAPKAPK3, MAPKAPK5, MAPT, MASP1, MATK, MATN2, MATN3, MB, MBD4, MBL2, MDH1, MDK, MDM2, MED1, MEPE, MET, METAP1, METAP2, MFGE8, MFRP, MIA, MICA, MICB, MIF, MMEL1, MMP1, MMP10, MMP12, MMP13, MMP14, MMP16, MMP17, MMP2, MMP3, MMP7, MMP8, MMP9, MPL, MPO, MRC1, MRC2, MSLN, MSN, MSR1, MST1, MST1R, NAAA, NACA, NAGK, NAMPT, NANOG, NAPA, NBL1, NCAM1, NCK1, NCR1, NCR2, NCR3, NGF, NID1, NID2, NLGN4X, NME1, NME2, NMT1, NOG, NOTCH1, NOTCH2, NOTCH3, NPPB, NR1D1, NR3C1, NRCAM, NRP1, NRXN1, NRXN3, NSFL1C, NTF3, NTF4, NTN4, NTRK1, NTRK2, NTRK3, NUDCD3, NXPH1, OCIAD1, OLFM4, OLR1, OMD, OPCML, OSM, P4HB, PA2G4, PAFAH1B2, PAK3, PAK5, PAK6, PAPPA, PARK7, PCNA, PCSK7, PDCD1LG2, PDE11A, PDE2A, PDE3A, PDE4D, PDE5A, PDE7A, PDE9A, PDGFA, PDGFB, PDGFC, PDGFRB, PDIA3, PDK1, PDPK1, PDXP, PEBP1, PECAM1, PES1, PF4, PFDN5, PGAM1, PGD, PGF, PGK1, PGLYRP1, PI3, PIGR, PIK3CG, PIM1, PKM, PLA2G10, PLA2G1B, PLA2G2A, PLA2G2E, PLA2G5, PLA2G7, PLAT, PLAU, PLAUR, PLCG1, PLG, PLK1, PLXNC1, POMC, PON1, POR, PPA1, PPBP, PPIA, PPIB, PPID, PPIE, PPIF, PPP3R1, PPY, PRDX1, PRDX5, PRDX6, PRKAA1, PRKAA2, PRKACA, PRKCA, PRKCB, PRKCD, PRKCG, PRKCI, PRKCQ, PRKCZ, PRL, PRLR, PROC, PROK1, PROS1, PRSS1, PRSS2, PRSS22, PRSS27, PRSS3, PRTN3, PSMA1, PSMA2, PSMA6, PSMD7, PSME1, PSME3, PSPN, PTEN, PTGS2, PTH, PTHLH, PTK2, PTK6, PTN, PTPN1, PTPN11, PTPN2, PTPN6, PYY, RAC1, RAD51, RAN, RARRES2, RASA1, RB1, RBM39, RBP4, RELT, REN, RET, RETN, RGMA, RGMB, ROBO2, ROBO3, ROR1, RPS27A, RPS3, RPS6KA3, RPS6KA5, RPS7, RPSA, RSPO2, RTN4, RTN4R, RUNX2, S100A9, SAA1, SBDS, SCARB2, SCARF1, SCARF2, SCGB2A1, SCT, SELE, SELL, SELP, SEMA3A, SEMA3E, SEMA6A, SERPINA1, SERPINA3, SERPINA4, SERPINA5, SERPINA6, SERPINA7, SERPINC1, SERPIND1, SERPINE1, SERPINE2, SERPINF2, SERPING1, SET, SEZ6L2, SFN, SFRP1, SFTPD, SGTA, SH2D1A, SHBG, SHC1, SHH, SIGLEC1, SIGLEC14, SIGLEC6, SIGLEC7, SIGLEC9, SIRT2, SKP1, SLAMF6, SLAMF7, SLC25A18, SLITRK5, SLPI, SMPDL3A, SNRPF, SNX4, SOD1, SOD2, SORCS2, SPARC, SPARCL1, SPHK1, SPHK2, SPINT1, SPINT2, SPOCK1, SPOCK2, SPON1, SPTAN1, SRC, SSRP1, SST, STAB2, STC1, STIP1, STK16, STK17B, STX1A, SYNCRIP, TACSTD2, TBK1, TBP, TEC, TEK, TF, TFF3, TFPI, TG, TGFB1, TGFB2, TGFB3, TGFBI, TGFBR2, TGFBR3, TGM3, THBS1, THBS2, THBS4, TIE1, TIMP1, TIMP2, TIMP3, TK1, TKT, TLR2, TLR4, TMPRSS15, TNC, TNF, TNFAIP6, TNFRSF10A, TNFRSF11A, TNFRSF11B, TNFRSF12A, TNFRSF13B, TNFRSF13C, TNFRSF14, TNFRSF17, TNFRSF18, TNFRSF19, TNFRSF1A, TNFRSF1B, TNFRSF21, TNFRSF25, TNFRSF4, TNFRSF6B, TNFRSF8, TNFRSF9, TNFSF11, TNFSF12, TNFSF13B, TNFSF14, TNFSF15, TNFSF18, TNFSF4, TNFSF8, TNFSF9, TNNI2, TNNI3, TOP1, TPI1, TPM1, TPM2, TPO, TPSB2, TPSG1, TPT1, TSLP, TXNDC12, TYK2, TYMS, TYRO3, UBE2I, UBE2L3, UBE2N, UCHL1, UFC1, UFM1, ULBP1, ULBP2, ULBP3, UNC5C, UNC5D, VCAM1, VEGFA, VEGFC, VIP, VTA1, VWF, WFIKKN1, WFIKKN2, WIF1, WNT7A, XCL1, XPNPEP1, XRCC6, YES1, ZAP70
Column: pnas.1507719112.sd02.xlsx-Combined-Unnamed_0
Caption: The entire 1,125 protein SOMAscan assay results for each cohort independently are listed in **Dataset S2**

Genes (43): ACY1, ADAM9, ANP32B, CA3, CAMK2A, CD55, CDH5, CHL1, CKM, CNTN5, CXCL10, FABP3, FAP, GDF11, GPI, GPT, GSN, HDGFL2, HSPA1A, IBSP, IL34, JAG1, LDHB, MAPK12, MB, MDH1, NOTCH3, OMD, PLA2G2A, PRKACA, PSMA2, PSPN, RELT, RET, RPS7, SERPIND1, SET, SPINT1, TNNI2, TNNI3, UNC5C, WFIKKN1, WIF1
Column: pnas.201507719.nxml--Gene_name_UniProt
Caption: signed Kolmogorov–Smirnov (KS) distance for these 44 proteins in each cohort are shown in **Table 1**  Proteins that increase (positive KS distance) or decrease (negative KS distance) significantly in DMD patients vs. controls in both PPMD-C and CINRG cohortsTNNI2CA3FABP3TNNI3CKMMAPK12GPTMBFGA FGB FGGPLA2G2AANP32BHDGFRP2RPS7GPISERPIND1PSPNCAMK2AMDH1LDHBACY1PSMA2CXCL10PRKACAHSPA1ARETGDF11CD55CDH5RELTGSNWIF1CNTN5FAPJAG1UNC5CSPINT1SETADAM9CHL1OMDWFIKKN1IBSPIL34NOTCH3

Paper: PMC4466703
